Paper: PMC11771252
Source: Rummagene, which extracts columns of genes from supplementary tables. Genes are given as human symbols even where the study used another organism, and not in the table's order.

Column: mmc1.docx-0-rs3130542
Genes (20): ABCF1 AGER ATP6V1G2 BAG6 C4A CCHCR1 CDSN CLIC1 CYP21A2 DDAH2 GTF2H4 HLA-B HLA-C MUC22 NOTCH4 POU5F1 PRRT1 PSORS1C1 PSORS1C2 TCF19

Column: mmc1.docx-0-rs9276370
Genes (13): C4A C4B HLA-DMA HLA-DOB HLA-DQA2 HLA-DQB2 HLA-DRB1 NELFE NOTCH4 PRRT1 SKIC2 TAP2 TAPBP

Column: mmc1.docx-0-rs7756516
Genes (10): ATF6B C4A C4B HLA-DMA HLA-DOB HLA-DQA2 HLA-DQB2 NOTCH4 PRRT1 TAP2

Column: mmc1.docx-0-rs7453920
Genes (11): C4A C4B HLA-DMA HLA-DOB HLA-DQA2 HLA-DQB2 HLA-DRB1 NOTCH4 PRRT1 SKIC2 TAP2

Column: mmc1.docx-0-rs378352
Genes (6): BAK1 DAXX HLA-DOA HLA-DQA2 HSD17B8 TAPBP

Column: mmc1.docx-0-rs3077
Genes (6): COL11A2 HLA-DPA1 HLA-DRB5 HSD17B8 RXRB WDR46

Column: mmc1.docx-0-rs9277535
Genes (5): COL11A2 HLA-DPA1 HLA-DPB1 HSD17B8 LEMD2

Column: mmc1.docx-0-rs9366816
Genes (6): HLA-DPA1 HLA-DPB1 HLA-DQA2 HLA-DQB2 HSD17B8 RING1
